Paper: PMC4558532
Gene lists read by software from the paper's tables and supplementary files (Rummagene). Names were converted to human gene symbols, whatever the organism studied; row order is not kept.

Column: Table1.DOCX-0-Gene_Uniprot_accession_number
Caption: 6, 7, 9, and 10 that maintained near to the basal expression level (Table **S1**)  Changes in AQP mRNA levels for macrophages treated with wild type P. aeruginosa PAO1 or its lasI-/rhlI- mutant at MOI 1, 10 and 100 for 1h compared to levels for the control untreated cells  Click here for additional data file
Genes (12): AQP10, AQP11, AQP12A, AQP12B, AQP2, AQP3, AQP4, AQP5, AQP8, AQP9, GAPDH, MIP
